Gene lists read by software from the paper's tables and supplementary files (Rummagene). Names were converted to human gene symbols, whatever the organism studied; row order is not kept.

Genes (148): ABL2 ACTR5 AFF4 AKT1S1 AMOTL2 ANO6 ARAF ARHGAP29 ARHGEF18 ARID5B ARPC5L ASPSCR1 ATP6V1B2 AZIN1 BBC3 BBS4 BCKDK BCL11A BIRC6 CAPNS1 CASP10 CBFB CCT5 CCT7 CD47 CDC42 CENPO CHD2 CHD6 CLDN15 CNOT8 COX14 CSNK2A3 CTCF CUL5 DDX6 DYNC1H1 DYNC1LI2 E2F8 EARS2 EDNRA EGLN1 EIF3C EIF4E3 EPB41L3 ERCC4 ERCC5 ERF EXOC6 EXOSC9 FAAP100 FBXL17 FBXL2 FBXW4 FOXA1 FUT8 GAA GALNT3 GET3 GNAI2 GSPT1 GTF3C1 HELLS HIVEP1 HNRNPU HOXC10 HSP90AB1 HTRA3 IFNLR1 INVS IQGAP1 JMY KDM3B KDM7A KIF18A KIF4A KLF1 KLHL10 KLHL20 LCOR LRP3 MED16 MFAP1 MICAL1 MLX MPG MTMR3 NEDD8 NEK3 NEK9 OSBPL1A PAF1 PAFAH1B2 PARN PEX11G PEX19 PLXNB1 PNP PPP1R15B RAMP2 RASA2 RECQL5 RHBDD3 RIPK3 RLIM RPGRIP1L RPS25 SART1 SAV1 SEH1L SETD7 SETX SLC27A1 SMARCA5 SMARCC2 SMG7 SNRPC SPEN STIM2 STT3A SYTL4 TAF3 TDRKH THOC5 TICAM2 TNFRSF10B TOR1AIP2 TRIM33 TRPM4 TTLL5 TYRO3 VPS25 WDR36 XPA XRCC1 ZBTB14 ZBTB22 ZBTB33 ZFP69B ZNF117 ZNF224 ZNF391 ZNF429 ZNF43 ZNF490 ZNF638 ZNF791 ZNF91
Column: 41598_2020_79889_MOESM1_ESM.xlsx-Table_S2-Table_S2_Lists_of_biomarkers
Caption: compared these to the AUC values of existing methods including CPR3, G2Vec2, Wu & Stein**1**  Supplementary information

Genes (149): AGTR1 ANAPC5 AP2A2 APLP2 ARF6 ARHGAP32 ARHGDIB ARHGEF11 ATG16L2 BAG4 BFSP2 CAB39 CACNA1H CAMKK1 CASP7 CCAR2 CCNE2 CD59 CD74 CDCA5 CDH1 CDK5RAP3 CENPH CENPU CHMP4C CKS2 CLNS1A CSRNP1 DCUN1D2 DDIT4 DDX19B DDX56 DEDD2 DIAPH1 DUSP6 E2F1 E2F6 EIF4B EPM2A ERCC6L EXO1 FHL1 FKBP1A GAB1 GAPDHS GLI1 GNG7 HERC1 HLX HNRNPC HNRNPK ID4 IKBKG INCENP IPO7 KDM5C KDM5D KIF11 KIF15 KIF18A KIF1B MAGEH1 MAP2K1 MBD3 MCF2L MCFD2 MED23 MED9 MRPL30 MRPS10 MRPS6 MSH6 MSI2 MSTN MTHFD1 MTIF2 MYRF NCAPG2 NCAPH NCOA5 NHLRC1 NLK OLA1 PACS1 PAIP1 PDCL PDK1 PHKA2 PKM PLCG1 PLCL2 PPP1R12C PPP3CA PPP3R1 PPP4R3B PRKAR2B PRKDC PRMT1 PSMC6 PTBP1 PTPN2 PTTG2 RAD21 RAPH1 REM2 RHOBTB1 RMI2 RND2 RNF152 RRAGD RRM2 RYK S1PR2 SEMA3C SEMA3G SEMA4B SHC2 SHCBP1 SIRT4 SNPH SNRNP35 SORBS2 SP4 SRRT SSRP1 STK38L SUN2 TAGLN TNKS2 TUBGCP6 UBE2K UGCG UHRF1 UTY VASP VGLL1 VPS18 VRK2 WNT7B ZNF146 ZNF217 ZNF417 ZNF446 ZNF470 ZNF546 ZNF740 ZNF793 ZRANB1 ZWINT
Column: 41598_2020_79889_MOESM1_ESM.xlsx-Table_S2-Unnamed_2
Caption: compared these to the AUC values of existing methods including CPR3, G2Vec2, Wu & Stein**1**  Supplementary information

Genes (149): AASDHPPT ABI1 ACE ACVRL1 AGPAT2 AMFR ANXA2 ARHGAP4 ATF1 ATG7 ATP1B1 ATP8B4 ATXN1 AVEN B9D2 BATF BNIP2 C1QBP CHKB CLCN3 CLCN6 CNTNAP2 COL18A1 COX20 CSRNP2 CUX1 DEF8 DPM1 DR1 DVL2 DYNLT1 EHMT2 EIF1AY EIF2AK4 EIF3I ELAVL1 EMC1 EMC3 EP400 EPB41L5 ERCC4 ERF ESRRA EYA3 FAM13A FANCE FBXO33 FCGR3A FPR3 FYN G6PC3 GABBR1 GLG1 GLI2 GNAS HADHA HADHB HNRNPUL1 IL7 ITGAX KAT8 KLF5 LAGE3 LIMS1 LPIN3 LRP3 MAPRE3 MBD4 MCC MRPL40 MRPS15 MTX2 MYCBP NCAPG NCAPH NDUFB10 NEK11 NEO1 NONO NRROS NUMBL PBK PDK3 PDX1 PDZK1 PFKL PFN4 PI4K2B PIAS1 PIGK PMPCA POLL PPP2R3C PTGES3 PTP4A2 PYGO2 RAB11FIP5 RAD9A RAPGEF1 RBCK1 RIN3 RNF13 RNF34 RPL18A RPL36 SF3B1 SKP1 SLC16A1 SNAPC1 SNRPD3 SNX17 SOX18 SPTLC1 SRMS SRRM2 TAX1BP1 TCP1 TGFB1 TMEM204 TOR1A TRADD TRAPPC2L TRIO TRPC3 UBE2F UBE3C UCHL3 UGT8 USP39 VEGFB VHL VPS11 VWA1 WTAP WWP1 ZBTB22 ZFR ZFYVE9 ZMIZ1 ZNF143 ZNF429 ZNF490 ZNF502 ZNF529 ZNF546 ZNF573 ZNF592 ZNF813 ZNF846
Column: 41598_2020_79889_MOESM1_ESM.xlsx-Table_S2-Unnamed_4
Caption: compared these to the AUC values of existing methods including CPR3, G2Vec2, Wu & Stein**1**  Supplementary information

Genes (149): ABLIM3 ABT1 ADAT1 ADH4 ADK AGGF1 AHSA1 ALDH2 ANAPC5 AP4B1 AQP7 ARCN1 ARF4 ARL5A ASB14 ATP6V0E1 BCL6 BGN BRD8 CALR CARHSP1 CASC3 CBS CCAR1 CD2BP2 CDC42BPB CELSR3 CHMP4C COMMD10 CRB3 CRMP1 CTU2 CYP2C8 DDX6 DENND1A DIDO1 DLG1 DNAJB11 DNAJC5 DPH1 ESD GPBP1 GRPEL2 GSS GTF2F2 GTF2H5 HDAC1 HMGCS2 HNRNPAB HNRNPC HNRNPDL HOOK3 IFT27 INPP4B KBTBD6 KDM5A KLHL29 LIN9 LONP1 LOXL1 MAGI2 MAP1LC3B MINK1 MRPL39 MRPS33 NDST2 NDUFB5 NDUFV2 NEK9 NMT1 NOA1 PCDH18 PDSS1 PDZD11 PEX5 PEX7 PGGT1B PHF20 PHF3 PLD6 POLE2 POLR1A POLR1H POLR3H PPIP5K1 PRIM1 PTS PTTG1 QRFP RALGAPA2 RAPGEF6 RBM39 RIF1 ROBO3 SAR1B SBF1 SCD SCN8A SEC31A SEC63 SERPIND1 SLC3A2 SMC1A SNRPB2 SORL1 SP1 SPC25 SPCS3 SPEN SPN SPRY4 SPTAN1 SPTBN1 SRCIN1 SRGAP3 SRPRB SRSF7 SRXN1 SUCLG2 SUPT3H SUV39H2 TCTN1 TICAM1 TRA2B TRAPPC8 TRIM56 TULP3 UBE2F UFSP2 USP6NL UTF1 VCL WNT1 YES1 ZBTB5 ZC3HC1 ZEB1 ZKSCAN7 ZMYM5 ZNF41 ZNF516 ZNF582 ZNF607 ZNF672 ZNF76 ZNF808 ZNF816 ZNF92 ZSCAN29
Column: 41598_2020_79889_MOESM1_ESM.xlsx-Table_S2-Unnamed_6
Caption: compared these to the AUC values of existing methods including CPR3, G2Vec2, Wu & Stein**1**  Supplementary information

Genes (150): ABHD14B ABL1 ABLIM1 ACY1 ALDH18A1 ANP32B APBB1 ARHGAP11A ARHGAP19 ASAP1 ATG10 ATP6V0D1 AURKB BMAL2 C1QC CBY1 CDC37 CDC37L1 CDCA8 CHD6 CHST12 CLK1 COMMD5 COX5A CRK CSGALNACT2 CTU1 CYTH3 DDX1 DEAF1 DPH1 DTL EIF2S1 EIF4G1 ELMO3 F8 FMR1 FOSL2 FXN GALNT14 GAPDH GBE1 GGA2 GLUD1 GPR55 GRHL3 GTSE1 HADHB HDAC10 HES4 HIBCH HLA-C HLA-F HMGCR HPS4 IFNAR1 IFNLR1 KCNC4 KDM2B KIF11 KIZ KLF10 KLF6 LIG1 LTBP3 MACROH2A2 MAP2K3 MCM8 MCMBP MED26 MKKS MKNK2 MLYCD MMACHC MRPL19 MRPL3 NARS1 NCAPD2 NDC1 NFX1 NMI NOL3 NOP56 NUP153 OR2A7 PACS1 PAFAH1B2 PALS1 PCBD1 PEBP1 PEX26 PGAM4 PHF12 PIAS1 PICK1 PIK3C2A PIK3CG PLK4 PPP1R13L PRDX4 PROX2 PSMC3IP PTOV1 PTPRO RAB35 RABEP1 RAD54L RASA2 RBM4B RCOR1 RNF5 RPS25 SAP30L SCLT1 SENP2 SGSH SOCS7 SRSF8 SSB ST3GAL2 STK10 SUMO4 TCF7 TCP1 TIMM10B TIMM22 TNNC1 TRIM5 TRIP11 TSEN2 UBB UBQLN4 USP6NL VAMP1 VAMP2 VAV1 WDR3 WDR4 XPA YWHAB ZNF19 ZNF326 ZNF347 ZNF426 ZNF525 ZNF594 ZNF799 ZNF816 ZNF827 ZWINT
Column: 41598_2020_79889_MOESM1_ESM.xlsx-Table_S2-Unnamed_8
Caption: compared these to the AUC values of existing methods including CPR3, G2Vec2, Wu & Stein**1**  Supplementary information

Genes (150): ABCD1 ACAA2 ADGRF5 AGAP3 ANAPC4 AP2S1 APBA3 ARRB2 ATL3 ATP2A1 ATP5MC2 BCL2L2 BRWD1 CARS2 CASP9 CCM2 CCNH CCNT1 CD63 CDKL1 CEP192 CHD3 CHD8 CHEK2 CIAO3 CLDN20 CNDP2 COPZ1 CSNK1E CTDNEP1 DBF4B DBNL DDX51 DDX56 DHX15 DIP2A DLC1 DMTF1 DNAJC27 DOCK8 DRAM2 EHD3 ELMO2 ENPEP EP400 EPN1 ETV3 EXOSC1 FNBP1L FUBP3 FXYD5 FZD5 GPR132 GSK3B HIP1 HNMT HNRNPDL IFIT5 IL6ST ING3 ITSN2 JMY KANSL1 KAT8 KIF1B LDB2 LPAR2 MAOB MAPK1 MAPK6 MAPK9 MAT2A MED15 METTL3 MXI1 NFIC NFKB2 NMI NSMCE4A NUP107 NUP133 NUP43 NXF1 OFD1 OR2A2 OR5K1 PARK7 PCBP1 PCGF1 PDGFD PELI2 PFN1 PHF12 PKN2 PNKP POU1F1 PPIP5K2 PRKACA PRPF40B PRUNE2 PTPRG RAD9A RBBP6 RGL1 RHOB RHPN2 RNF19B RNPC3 RPLP1 RRAS SATB1 SLC33A1 SMG8 SNX9 SOCS3 SORBS2 SRSF11 STAG2 TACC3 TAF10 TBXA2R TDG TEAD4 TIMELESS TNFRSF10D TNRC6A TRIM27 TRIM32 TRIP11 TRIP12 TUBB6 TUBGCP4 TUT1 UBE2O UBXN11 UNC119B UPF3A USF2 USP27X WARS2 ZBTB37 ZKSCAN8 ZNF117 ZNF19 ZNF347 ZNF529 ZNF653 ZNF671 ZNF75D ZNF816
Column: 41598_2020_79889_MOESM1_ESM.xlsx-Table_S2-Unnamed_10
Caption: compared these to the AUC values of existing methods including CPR3, G2Vec2, Wu & Stein**1**  Supplementary information

Paper: PMC7801384
